Paper: PMC6950851
Source: Rummagene, which extracts columns of genes from supplementary tables. Genes are given as human symbols even where the study used another organism, and not in the table's order.

Column: 13148_2019_Article_793.nxml--Position
Caption: sites that fell below a Bonferroni or FDR-adjusted P value threshold at birth (Table **2**)  EWAS results. Top CpG sites for the three time-points: birth, childhood, and adolescence (cross-sectional and lifetime exposure)203456019THOC4LINGO3RORA131909085MACROD2SAFB2;SAFBTGM2CACNA1C27740813PRMT10RSRC2;KNTC1CCDC146;FGL2PLA2G53310097TAP2KDM2BFMN2HOXB1FGGY
Genes (13): LINGO3, RORA, TGM2, HOXB1, PRMT9, FGGY, TAP2, CACNA1C, FMN2, MACROD2, ALYREF, PLA2G5, KDM2B
